Paper: PMC10799862
Source: Rummagene, which extracts columns of genes from supplementary tables. Genes are given as human symbols even where the study used another organism, and not in the table's order.

Column: 41419_2024_6462_MOESM7_ESM.docx-10-CycID
Genes (45): RBMXL1 GOT1 MYO6 RTCB RACK1 YWHAG RIDA PRDX2 MRPS2 SULT1A1 RPL23A SEPHS2 ACO1 DYNLL2 PIPOX SLC25A20 TRIM21 SRSF9 RPL3 HAGH PCBD1 HNRNPA2B1 SAFB2 UPP2 FAH SLC25A19 TF ARG1 RPS12 RPSA C1QB BHMT CALR NDUFA7 CMBL BLMH AIF1 SPCS2 PSME1 HSPE1 ATP5PF DDT MYL9 NPRL2 LIMA1
